Paper: PMC3429925
Gene lists read by software from the paper's tables and supplementary files (Rummagene). Names were converted to human gene symbols, whatever the organism studied; row order is not kept.

Column: supp_2.9.1103_TableS3.pdf-0-Unnamed_0; supp_2.9.1103_003152SI.pdf-0-ATP6; supp_2.9.1103_003152SI.pdf-13-Unnamed_0; supp_2.9.1103_FigureS1.pdf-0-ATP6
Caption: Supporting Information
Genes (5): MT-ATP6, MT-ATP8, MT-CO1, MT-CO2, MT-CO3
